Paper: PMC6985110
Gene lists read by software from the paper's tables and supplementary files (Rummagene). Names were converted to human gene symbols, whatever the organism studied; row order is not kept.

Column: 41598_2019_Article_57130.nxml--Symbol
Caption: genes were up- or down-regulated as the past reports and others were not (Table **3**)  Gene expression characteresticsUp-regulatationInvasion of tumorPOSTNNRP1IGFBP5*MMP1TGFBR2*ITGA1TBX2HMGB3*SPHK1CTGF*Migration of melanoma cellNRP1*SDC2TNCCell proliferation of tumor cell linesSERPINB2*IL13RA2HTN1MAF*POU4F1VIPCDK14IGFBP5Colony formationHTN3*TP63CDCA7LALDH1A1HAS2LIMA1*
Genes (18): IL13RA2, POU4F1, HAS2, MMP1, ALDH1A1, CDCA7L, TP63, TNC, VIP, HTN1, NRP1, SDC2, IGFBP5, SPHK1, CDK14, ITGA1, TBX2, POSTN

Column: 41598_2019_57130_MOESM15_ESM.xlsx-Control_vs_GD2No_472genes-Supplementary_Table_2_Result_of_472_genes_expression_Control_vs_GM2_GD2
Caption: edgeR. There were a total of 26,484 genes detected in the individual libraries (Table **S1**)  Supplementary Table 3
Genes (440): ITPR2, PLA1A, COL4A4, PCDHB8, SCN4B, CTNNA2, GRIK4, PDE4B, ZNF35, SLC28A3, CHST3, M1AP, ATP6V1C2, CFAP161, HAPLN1, CD52, HAS2, ZBTB46, RHOBTB3, NUPR1, MS4A7, MARCKS, C11orf96, SFMBT2, PDGFB, CARD16, GABRG3, SERPINE1, MYOC, SLC7A8, EPAS1, PLXND1, BOC, PRRT2, KLHL3, CLDN11, SLC19A2, CCN2, DEF6, SLITRK6, BMAL2, DUSP9, POC1B, MRC2, DDO, SLC18A1, POSTN, PLEKHM1, HAPLN3, EHD2, C3orf52, ARHGAP45, MYBPC1, AKAP12, SLC24A4, ADGRL2, EMILIN2, UBAP1L, MYOM1, TIE1, PDE1B, SYNPO2L, L1CAM, ARSI, EYA2, AFAP1L2, MAF, PCDH1, PTPN7, SRPX, SCML4, SNX32, RNASE1, TNS2, IRS1, HLA-DRB1, MMP1, CSAG1, FRMD4A, IL13RA2, LGMN, CDK7, TBX2, ABCB5, TMEM63C, JAK3, SYT14, LRRN4CL, PDLIM3, TRAF1, APOE, CTTNBP2, MAPK4, DDIT4, HTN3, SULF1, CAPG, GAREM2, HMGB3, AGMO, HTN1, CADPS, TDRD3, ZXDA, RFTN1, ZNF667, PTPRR, SFRP4, ZNF257, VGF, VCAN, DCT, NETO2, BEX2, FAM167B, GLI2, STXBP5, ARHGEF2, GRAP2, EPHA3, ADAM23, PODXL, CELF2, MYOZ2, PLXNC1, ARC, IL7R, TP63, RASSF2, SOD3, CNIH3, VEPH1, PIANP, FREM2, CLEC7A, LDB2, ASB4, DOCK8, OAS2, EDN3, CRLF1, CPVL, TSPAN12, UBR7, MC1R, FZD7, CDK14, CD70, GABRA3, SCGN, CLIP2, CEACAM1, RAD50, NR5A2, CLDN1, SLC26A3, PIK3R3, EFR3B, ZDHHC2, C1orf115, FSCN1, KCNK5, RIN2, DCAF4, GIPC3, SFRP1, SGK1, CAMK2A, EFNA1, IGDCC3, CORO6, NRIP3, LAT2, TMEM59L, TSC22D3, ARHGAP29, LPL, CHRNA6, SULT1C2, KIF1A, RAB36, FGF1, TNFRSF14, CHN2, TMEM67, SHISAL1, NMRAL1, HCN2, TBX3, XIRP2, CHRNA1, PRAME, FADS3, ABCC2, HAVCR2, ISYNA1, CARD10, VIP, BICDL1, MSI1, ERAP1, ERO1B, KIAA1549L, SPTB, GADD45B, MID1, NMUR1, IGFBP2, ADGRD1, NFATC2, ITGAX, FSD2, SERPINI1, SERPINB2, PXK, ARHGEF10, TXNIP, TNC, SHF, SYT7, ENC1, CA2, TTC24, PTPRB, CCN4, AHNAK2, SMIM10L2B, SLC12A8, RTL8B, MYOM2, ASB11, SLC39A8, PCDHB10, ZC4H2, CITED1, FZD1, SACK1H, RNF150, FRY, S100A4, RIPOR2, HIP1R, SLC5A3, CD80, WFDC1, PRRX1, CRB1, ARHGEF17, COL9A3, PLXNA2, PCDHGC3, GPRIN3, SH3TC2, SH3PXD2B, FCGR2C, RORC, PPP1R1A, TMTC1, TRPM2, MUC19, ZNF718, GNS, CHST7, NREP, PDE3A, ZNF114, DUSP5, IL2RB, MAGEA12, ITIH6, SCUBE1, UNC13A, GABRQ, GRIK2, ALDH1A1, ITGA5, CDC42EP3, FGF2, TFAP2C, TSPAN7, MUC7, NRP1, EDIL3, LRRTM4, RCAN2, VAMP5, ADGRB1, CNN3, STXBP2, MFGE8, RAC3, TENT5A, SYNPO2, NRG2, NDRG1, SERPINA1, DCSTAMP, DCBLD2, DDX24, PCDHAC2, PLCB1, ANO4, CHPT1, MAGEA3, EPDR1, IL24, KCNN4, PDE2A, NLGN1, MRPS6, PRSS12, APOD, ADAM19, SDC2, RGS10, SHROOM1, CRYBG3, OTOA, RALYL, EGF, DYNC1I1, BDNF, POU4F1, NXPH3, CORO2B, ITIH5, STMN3, TRO, NMRK2, LBH, ROBO1, RIMS2, GPC1, SEMA6A, CEMIP, SPON2, CDH15, CSMD1, RXRG, SNTB2, TRIM27, KALRN, FBLN1, PRRG4, SLC6A17, CSF1, FCGR2A, TCN1, MT2A, GPR161, HMOX2, ZCCHC24, ADAP1, FCRLA, MAFB, HEY2, APOLD1, PYROXD2, HTATIP2, CPM, BMP7, SYNM, SEMA7A, P2RX1, TAC4, PDGFA, DTX3, EGR3, SERPINB1, MMP2, ASTN2, EMX2, FREM1, PIWIL4, SLC45A2, APOL1, KLHDC8A, JAG1, IGFBP5, ZNF883, TM4SF1, GPRC5A, PTPRD, MTSS1, SCUBE2, MMP8, CENPH, IGFBP6, MYPN, FN1, PTGES, MS4A8, B3GNT7, ITGA1, MOK, DOC2A, UPB1, ABCA4, CDCA7L, PCDHGA12, A2M, ATP10A, JAM2, B4GALNT1, MPZ, COL1A2, TMX4, EIF4E3, LMTK1, TGFBR2, MUC13, ABCB4, EN2, RASA1, KLHL30, DENND3, DNAJA4, LIMA1, TNNI1, DNASE2B, LCP1, SPHK1, SHANK1, ZNF608, ANXA2, GFPT2, ATF7IP2, EFHD1, NUDT10, SERPINA5, LACC1, IRX6, JAG2, DIO2, IDO1, PDZRN3, RNF128, FCGR2B, NTS, LAD1
